Paper: PMC10996668 (part 1 of 7)
Source: Rummagene, which extracts columns of genes from supplementary tables. Genes are given as human symbols even where the study used another organism, and not in the table's order.

Column: media-8.xlsx-Supp_Table_1e_RNAScopeProbes-Target
Genes (7): AIF1, CNTN5, CUX2, HIF1A, LAMP5, NRG1, SPP1

Column: media-12.xlsx-SuppTable9a_MicroSubtypeDEG-Gene
Genes (1919): A2M, AAK1, AATF, ABCA1, ABCB7, ABCC1, ABCC4, ABCE1, ABHD3, ABI1, ABI3, ABL1, ABL2, ABR, ACACA, ACAP1, ACAP2, ACBD6, ACER3, ACP3, ACSL1, ACSL3, ACSL4, ACTB, ACTN1, ACTR2, ACTR3, ADAM28, ADAM9, ADAMTS10, ADAMTS2, ADAMTSL2, ADAP2, ADD3, ADGRB3, ADGRE2, ADGRE5, ADGRG1, ADGRG6, ADGRL3, ADPGK, AFF3, AFTPH, AGBL4, AGFG1, AGO2, AGO4, AGPAT3, AGPAT5, AGPS, AGTPBP1, AHNAK, AIDA, AIF1, AKAP10, AKAP13, AKAP6, AKNA, AKT3, ALCAM, ALDH1A2, ALOX5, ALPK1, AMD1, ANAPC10, ANAPC16, ANGPT2, ANK2, ANK3, ANKFY1, ANKIB1, ANKRD10, ANKRD12, ANKRD13D, ANKRD17, ANKRD22, ANKRD44, ANKS1A, ANKS1B, ANKUB1, ANO6, ANOS1, ANP32A, ANTXR2, ANXA1, ANXA2, AOAH, AP2A2, AP3B1, APAF1, APBB1IP, APLP2, APMAP, APOBEC3A, APOC1, APPL1, APPL2, AQP9, ARAP2, ARB2A, ARFGAP3, ARFGEF1, ARGLU1, ARHGAP12, ARHGAP15, ARHGAP18, ARHGAP20, ARHGAP21, ARHGAP22, ARHGAP25, ARHGAP26, ARHGAP32, ARHGAP5, ARHGAP6, ARHGEF7, ARID4B, ARID5B, ARIH1, ARIH2, ARL17B, ARMC8, ARMH3, ARPC2, ARRB1, ARRDC3, ASAH1, ASAP1, ASCC3, ASIC2, ASPH, ASTN1, ASXL1, ASXL2, ATAD2B, ATF6, ATG5, ATG7, ATM, ATP11A, ATP11B, ATP11C, ATP13A3, ATP1B1, ATP1B3, ATP2A2, ATP2B4, ATP2C1, ATP5F1E, ATP5ME, ATP6V0A1, ATP8B1, ATR, ATRN, ATRNL1, ATXN1, ATXN10, AUTS2, AVL9, AZIN2, B2M, B3GNT5, B4GALT1, B4GALT5, BABAM2, BACH1, BASP1, BAZ1A, BBX, BCAS3, BCAT1, BCL2, BCL2A1, BCL2L1, BCL6, BCO2, BHLHE41, BICRAL, BIN2, BIRC6, BLNK, BLOC1S1, BLTP2, BLTP3A, BMAL1, BMP2K, BMPR2, BNC2, BNIP3L, BPTF, BRAF, BRWD3, BTAF1, BTBD7, BTBD9, BTG1, BTG2, C12orf75, C1QA, C1QB, C1QC, C1orf162, C2CD5, C5orf15, C9orf72, CAB39, CABIN1, CACNA1A, CACNA1D, CACNA2D3, CACNB4, CADM2, CAMK1D, CAMK2D, CAMKMT, CANX, CAPRIN1, CAPZA1, CAPZA2, CAPZB, CARD11, CARMIL1, CASP1, CASP4, CAST, CC2D2B, CCDC170, CCDC171, CCDC200, CCDC69, CCDC88C, CCL3, CCNH, CCNL1, CCNT2, CCNY, CCSER1, CCSER2, CD14, CD163, CD163L1, CD300A, CD300E, CD36, CD44, CD55, CD58, CD74, CD83, CD93, CDC27, CDC42BPA, CDC42SE1, CDC42SE2, CDC73, CDH12, CDH23, CDK14, CDK8, CDKAL1, CDKN1A, CDYL, CDYL2, CEBPB, CEBPD, CECR2, CELF2, CEMIP2, CEP170, CEP350, CEP83, CEP85L, CEPT1, CERK, CERS6, CERT1, CFLAR, CGGBP1, CH25H, CHCHD3, CHCHD7, CHD1, CHD1L, CHD7, CHD9, CHFR, CHI3L1, CHST11, CHST15, CHSY1, CIITA, CKB, CLEC12A, CLEC16A, CLEC2B, CLEC7A, CLIP4, CLMN, CLPB, CLTC, CMIP, CMSS1, CMTM6, CMTM7, CNOT1, CNOT2, CNOT4, CNTLN, CNTN4, CNTN5, CNTNAP2, COG5, COLEC12, COLGALT1, COMMD10, COP1, COPA, COQ2, CORO1C, COTL1, COX7C, CPD, CPEB4, CPED1, CPNE8, CPPED1, CPQ, CPVL, CR1, CREB5, CREM, CRLS1, CRYBG1, CSF1R, CSF2RA, CSGALNACT1, CSGALNACT2, CSMD1, CSMD3, CSNK1A1, CSPP1, CSTB, CTBP2, CTNNA2, CTNNB1, CTNND2, CTSB, CTSC, CTSS, CTTNBP2, CUL1, CUX1, CWC27, CX3CR1, CXCR4, CYBC1, CYFIP1, CYFIP2, CYREN, CYRIA, CYRIB, CYSLTR1, CYTH1, CYTH4, CYTIP, DAB1, DAB2, DACT3, DAP3, DAPK1, DARS1, DCAF6, DCP2, DCTN4, DDIT4, DDX10, DDX21, DDX3Y, DDX46, DDX5, DDX60L, DENND11, DENND1A, DENND1B, DENND3, DENND4A, DENND5A, DEPTOR, DGKD, DHRS3, DHX15, DHX9, DIAPH1, DICER1, DIP2A, DIP2B, DISC1, DLEU7, DLG1, DLG2, DLGAP1, DMD, DMXL1, DMXL2, DNAAF9, DNAJB1, DNAJC13, DNAJC15, DNAJC3, DNAJC5, DNM1L, DNM2, DOCK1, DOCK10, DOCK11, DOCK2, DOCK3, DOCK4, DOCK5, DOCK8, DOK3, DPP10, DPP6, DPYD, DPYSL2, DSCAM, DSE, DST, DTNA, DTNB, DTNBP1, DUSP1, DUSP10, DUSP6, DYM, DYSF, E2F3, EAF2, ECE1, ECPAS, EDA, EDEM3, EEF1A1, EEF1B2, EEF1D, EEFSEC, EEPD1, EFR3A, EGLN1, EGR1, EGR3, EHBP1L1, EHMT1, EIF1, EIF2A, EIF2B3, EIF3A, EIF3E, EIF3H, EIF4A1, EIF4A2, EIF4B, EIF4G3, EIF5B, EIPR1, ELF1, ELF2, ELL, ELL2, ELMO1, ELOVL5, EMILIN2, EML1, EML4, ENO1, ENO4, ENOX1, ENOX2, ENTPD1, EPB41L3, EPS15, EPS8, EPSTI1, ERBB4, ERC1, ERC2, ERCC6, ERCC8, ERGIC1, ERICH1, ERO1A, ERP44, ESR1, ESRRG, ESYT2, ETFA, ETNK1, ETS2, ETV6, EVL, EXOC4, EXOC6, EXT1, EYA2, F13A1, FAF1, FAM107B, FAM110B, FAM120A, FAM135A, FAM13A, FAM149A, FAM162A, FAM168A, FAM20A, FAR1, FAR2, FARS2, FARSB, FAU, FBXL5, FBXW11, FBXW7, FCER1G, FCGBP, FCGR1A, FCGR2A, FCGR2B, FCGR3A, FCHO2, FCHSD2, FCN1, FGD2, FGD3, FGD4, FGF12, FGF13, FGF14, FGL2, FGR, FHIT, FIG4, FILIP1L, FKBP15, FKBP5, FLNA, FLOT1, FLOT2, FLVCR2, FMN1, FMNL1, FMNL2, FMNL3, FNBP1, FNBP4, FNDC3A, FNDC3B, FNIP2, FOS, FOSL2, FOXJ3, FOXN3, FOXO3, FOXP1, FOXP2, FPR1, FRMD4A, FRMD4B, FRY, FRYL, FTH1, FTL, FTO, FUBP1, FUS, FUT8, FYB1, FYN, G3BP1, GAB3, GAK, GALNT10, GAPDH, GAREM1, GARNL3, GAS6, GAS7, GATAD2A, GBE1, GBF1, GBP2, GCA, GCH1, GDI2, GGA2, GIGYF2, GIPC2, GIT2, GK, GK5, GLB1, GLDN, GLIPR2, GLIS3, GLS, GLT1D1, GLUD1, GLUL, GMDS, GMFG, GNA13, GNAI3, GNAQ, GNB1, GNG2, GNG7, GNL3, GOLGA4, GOLGA8A, GOLPH3, GPAT4, GPATCH2L, GPCPD1, GPD2, GPHN, GPI, GPM6A, GPR155, GPR160, GPR183, GPR34, GPR65, GPRIN3, GRAMD1A, GRAMD4, GRB2, GRIA4, GRID2, GRIK1, GRIK2, GRIP1, GRK3, GRM5, GSAP, GSK3B, GTF3A, GUK1, H2AC6, H2BC18, H3-3A, H3-3B, HACE1, HAMP, HAVCR2, HBP1, HCK, HCLS1, HDAC4, HDAC8, HDAC9, HDLBP, HEATR1, HEATR3, HEATR5B, HELZ, HERPUD1, HIF1A, HIP1, HIPK2, HIPK3, HIVEP1, HIVEP2, HIVEP3, HK1, HK2, HK3, HLA-B, HLA-DPB1, HLA-DRA, HLA-DRB1, HLA-E, HM13, HMBOX1, HNRNPA1, HNRNPA2B1, HNRNPA3, HNRNPC, HNRNPDL, HNRNPF, HNRNPH1, HNRNPM, HNRNPU, HOOK3, HPCAL1, HPS5, HRH1, HRH2, HS2ST1, HS3ST4, HS6ST3, HSD17B12, HSP90AA1, HSP90AB1, HSP90B1, HSPA1A, HSPA1B, HSPA5, HSPD1, HSPH1, HTRA1, HTT, HUWE1, HYCC2, IARS1, IBTK, ICE1, ID2, IDH1, IER2, IFI16, IFI30, IFI44L, IFNAR1, IFNGR1, IFNGR2, IFRD1, IGF1, IGF2R, IGSF21, IKBKE, IKZF1, IKZF2, IL10RA, IL12RB2, IL15, IL17RA, IL18, IL1B, IL1R2, IL1RAP, IL1RAPL1, IL21R, IL4R, IL6ST, IMMP2L, IMMT, INKA2, INO80, INPP4A, INPP5A, INPP5D, INSIG2, INSYN2B, INTS10, INTS6, INVS, IPCEF1, IPO7, IQCB1, IQCJ-SCHIP1, IQGAP1, IQGAP2, IQSEC1, IRAK3, IRF8, IRS2, ITCH, ITGA4, ITGA9, ITGAL, ITGAV, ITGAX, ITGB2, ITGB5, ITM2B, ITPR1, ITPR2, ITPRIPL2, ITSN1, ITSN2, IWS1, JAK3, JAML, JARID2, JAZF1, JDP2, JUN, JUNB, KALRN, KANK1, KANSL1, KAT6A, KATNBL1, KAZN, KBTBD12, KCNAB1, KCNAB2, KCNE1, KCNIP4, KCNK13, KCNMA1, KCNQ3, KCNQ5, KCTD12, KCTD16, KDM1B, KDM2A, KDM3A, KDM4B, KDM4C, KHDRBS2, KHDRBS3, KIAA0232, KIAA0319L, KIAA0513, KIAA0586, KIDINS220, KIF13A, KIF16B, KIF1B, KIF26B, KIF2A, KIF5B, KLF3, KLF6, KLF7, KLHL2, KLHL5, KLHL6, KLHL8, KMT2C, KMT2E, KPNB1, KRAS, KSR1, KTN1, KYNU, LACTB, LAIR1, LAP3, LAPTM5, LARGE1, LARP4, LARP4B, LARS1, LAT2, LCOR, LCP1, LCP2, LDHA, LGALS8, LGMN, LHFPL2, LILRA5, LILRA6, LILRB1, LILRB2, LILRB3, LILRB5, LIMD1, LIMK2, LINGO2, LITAF, LMBRD1, LMO2, LNPEP, LPAR1, LPCAT1, LPCAT2, LPP, LRP1, LRP1B, LRPPRC, LRRC4C, LRRC69, LRRC7, LRRFIP1, LRRFIP2, LRRK1, LRRK2, LRRTM4, LSAMP, LTA4H, LTBR, LY96, LYN, LYRM4, LYST, LYVE1, LYZ, MACROD2, MACROH2A1, MAD1L1, MAF, MAFB, MAGI2, MAMDC2, MAN1A1, MAN1A2, MAN1C1, MAN2A1, MANBA, MAP2, MAP2K1, MAP2K6, MAP3K1, MAP3K2, MAP3K20, MAP3K5, MAP3K8, MAP4, MAP4K4, MAP4K5, MAPK1, MAPK10, MAPK14, MAPKAP1, MARCHF1, MARCHF3, MARCHF6, MARCHF7, MARK3, MAT2A, MAX, MB21D2, MBD2, MBD4, MBNL1, MBOAT7, MBP, MCF2L, MCF2L2, MCL1, MCMBP, MCPH1, MCTP1, MCTP2, MDGA2, MDN1, MED12L, MED27, MEF2A, MEF2C, MEGF9, MERTK, MFF, MFSD1, MGA, MGAM, MGAT1, MGAT4A, MGAT5, MGLL, MIA3, MICU1, MIMS1, MIOS, MIS18BP1, MITF, MKNK1, MLLT10, MLXIP, MLXIPL, MOB1A, MOB3A, MOB3B, MORF4L2, MPRIP, MPZL1, MRC1, MRC2, MRPS27, MRTFA, MS4A4A, MS4A4E, MS4A6A, MS4A7, MSH3, MSN, MSR1, MT-ATP6, MT-CO1, MT-CO2, MT-CO3, MT-ND1, MT-ND3, MTCH1, MTDH, MTHFD1L, MTHFD2, MTMR3, MTPN, MTR, MTREX, MTSS1, MTUS1, MTUS2, MVB12B, MX1, MX2, MXD1, MXI1, MYCBP2, MYL6, MYO10, MYO1E, MYO1F, MYO1G, MYO5A, MYO9B, MYT1L, N4BP2L1, NAA15, NAA25, NAAA, NAALADL2, NABP1, NACA, NADK, NAIP, NALF1, NAMPT, NASP, NAV2, NAV3, NBAS, NBDY, NBEA, NBEAL2, NBPF19, NCAM2, NCF2, NCK2, NCKAP5, NCOA1, NCOA7, NCOR1, NCOR2, NDRG1, NDUFAF2, NEDD4L, NEDD9, NEGR1, NEK6, NETO2, NF1, NFAT5, NFATC1, NFATC2, NFE2L2, NFIA, NFIL3, NFKB1, NFKBID, NFKBIZ, NFX1, NGLY1, NIBAN1, NIN, NKAIN2, NLGN1, NLN, NLRC4, NLRC5, NLRP1, NOCT, NOL10, NOTCH1, NOTCH2, NPAS3, NPL, NPM1, NR3C2, NR4A1, NR4A2, NRCAM, NRDC, NRG1, NRG3, NRP1, NRXN1, NRXN3, NSD3, NSMAF, NSMCE2, NT5C2, NUFIP2, NUMB, NUP42, NUP58, NUP98, NXN, OAZ1, OGDH, OLA1, OLFML2B, OLR1, OPCML, OPRM1, OSBPL11, OSBPL6, OSBPL8, OSTF1, OTUD1, OTULINL, OXR1, OXSR1, P2RX1, P2RX7, P2RY12, P2RY13, P2RY14, P3H2, P4HA1, PABPC1, PACS1, PACSIN2, PADI2, PAG1, PAK2, PAM, PAPOLG, PAPSS2, PAQR3, PARG, PARP14, PARP9, PARVB, PARVG, PBRM1, PCBP2, PCCA, PCDH7, PCDH9, PCLO, PCNX1, PCNX2, PCNX4, PCSK5, PDCD5, PDCD6IP, PDE3B, PDE4B, PDE4D, PDE5A, PDE8A, PDGFC, PDIA6, PDK1, PDK3, PDLIM5, PDS5B, PDSS2, PDXK, PEAK1, PECAM1, PELI1, PER3, PFDN5, PFKFB3, PFKFB4, PFKP, PGK1, PGM1, PGM5, PGS1, PHACTR1, PHC2, PHF20, PHF21A, PHF6, PHIP, PHKB, PHYKPL, PIAS1, PICALM, PID1, PIK3AP1, PIK3R1, PIKFYVE, PILRA, PIM1, PIP4K2A, PIP5K1A, PIP5K1B, PISD, PITPNA, PITPNB, PITPNC1, PJA2, PKD2, PKM, PLA2G4A, PLAC8, PLAUR, PLCB1, PLCB2, PLCXD3, PLD1, PLEKHA2, PLEKHA5, PLSCR1, PLTP, PLXNC1, PLXND1, PMEPA1, PMM2, PMS1, PNKD, PNPT1, PNRC1, POLK, POU2F2, PPA1, PPARD, PPHLN1, PPIP5K2, PPM1L, PPP1CB, PPP1R12A, PPP1R21, PPP1R3B, PPP2R2A, PPP2R2B, PPP2R5E, PPP4R2, PPP6R2, PPP6R3, PRDM11, PREP, PREX1, PRIM2, PRKAG2, PRKAR1A, PRKCA, PRKCB, PRKCE, PRKD3, PRKDC, PRMT2, PROS1, PRP4K, PRPF40A, PRR5, PRRC2C, PSAP, PSD3, PSEN1, PSMA1, PSMD1, PSMD14, PSTPIP2, PTEN, PTK2, PTK2B, PTMA, PTP4A2, PTPN1, PTPN12, PTPN14, PTPN2, PTPRC, PTPRD, PTPRE, PTPRG, PTPRM, PTRH2, PUM2, PUM3, PUS7, PXK, PXN, PYGL, QKI, QTMAN, R3HCC1L, RAB10, RAB11A, RAB11FIP2, RAB12, RAB1A, RAB20, RAB27A, RAB31, RAB3GAP1, RAB3GAP2, RAB7A, RAB8B, RABGGTB, RACK1, RAD23B, RAF1, RALGAPA1, RALGAPA2, RALGPS2, RALYL, RANBP2, RANBP9, RAP1A, RAP1B, RAP1GAP2, RAPGEF1, RAPGEF2, RAPGEF4, RASA1, RASA2, RASAL2, RASGEF1B, RASGEF1C, RASSF2, RASSF3, RASSF4, RASSF8, RB1, RBFOX1, RBM39, RBM47, RBM6, RBMS1, RBMX, RBPJ, RCC1, RCOR1, REL, RELCH, RERE, RFX3, RGL1, RGS1, RGS10, RGS16, RGS19, RGS7, RHBDF2, RHOB, RHOBTB3, RILPL2, RIMS1, RIMS2, RIN2, RIN3, RIOK3, RIPOR2, RLF, RNASET2, RNF111, RNF13, RNF130, RNF144B, RNF145, RNF149, RNF150, RNF175, RNF213, RNF217, RNF24, RNGTT, RNMT, ROBO2, ROCK1, ROR2, RPL10, RPL10A, RPL11, RPL12, RPL13, RPL13A, RPL14, RPL15, RPL18, RPL18A, RPL19, RPL21, RPL22, RPL23, RPL23A, RPL24, RPL26, RPL27, RPL27A, RPL28, RPL29, RPL3, RPL30, RPL31, RPL32, RPL34, RPL35, RPL36, RPL36A, RPL36AL, RPL37, RPL37A, RPL38, RPL39, RPL4, RPL41, RPL5, RPL6, RPL7, RPL7A, RPL8, RPL9, RPLP0, RPLP1, RPLP2, RPRD1A, RPS10, RPS11, RPS12, RPS14, RPS15, RPS15A, RPS16, RPS17, RPS18, RPS19, RPS2, RPS20, RPS21, RPS23, RPS24, RPS25, RPS26, RPS27, RPS27A, RPS28, RPS3, RPS3A, RPS4X, RPS4Y1, RPS6, RPS6KA2, RPS6KA3, RPS6KA5, RPS6KC1, RPS7, RPS8, RPS9, RPSA, RPTOR, RRBP1, RREB1, RSRC1, RSU1, RTTN, RUBCN, RUFY3, RUNX1, RUNX2, RXRA, RYBP, RYK, RYR1, RYR2, S100A11, S100A4, S100A6, S100A8, S100Z, SACM1L, SAMHD1, SAMSN1, SASH1, SAT1, SBF2, SBNO2, SCAF11, SCAPER, SCFD1, SCFD2, SCIN, SCLT1, SCYL2, SDCBP, SDCCAG8, SDK1, SEC14L1, SEC24B, SEC24D, SEC31A, SEL1L, SELENOP, SELPLG, SEPTIN11, SEPTIN7, SEPTIN9, SERF2, SERINC5, SERP1, SERPINA1, SERPINB1, SERPINB6, SERPINB9, SESTD1, SETBP1, SETD5, SF1, SFMBT2, SFT2D2, SGK1, SGK3, SGMS1, SGPP1, SH2D3C, SH3BGRL, SH3BP2, SH3BP5, SH3GLB1, SH3PXD2A, SH3PXD2B, SH3RF3, SH3TC1, SHOC1, SHOC2, SIGLEC1, SIGLEC9, SIK3, SIL1, SIN3A, SIPA1L1, SIPA1L2, SIRPB2, SKAP2, SKIC3, SKIL, SLA, SLC10A7, SLC11A1, SLC11A2, SLC12A9, SLC16A3, SLC16A7, SLC1A2, SLC1A3, SLC20A1, SLC20A2, SLC22A15, SLC24A4, SLC25A13, SLC25A19, SLC25A32, SLC25A37, SLC29A3, SLC2A13, SLC2A3, SLC2A5, SLC2A9, SLC30A7, SLC36A4, SLC38A2, SLC38A6, SLC39A10, SLC39A11, SLC43A2, SLC44A1, SLC4A7, SLC5A9, SLC6A6, SLC7A1, SLC7A5, SLC7A6, SLC7A6OS, SLC8A1, SLC9A9, SLCO2B1, SLCO3A1, SLMAP, SLTM, SMAP2, SMARCAD1, SMC5, SMCHD1, SMCO4, SMG1, SMG7, SMIM35, SMYD3, SNCA, SND1, SNRPD2, SNTB1, SNTG1, SNX1, SNX13, SNX27, SNX29, SNX6, SNX9, SOAT1, SOCS3, SOCS6, SOD2, SON, SORL1, SOX5, SP100, SP110, SPARCL1, SPATA13, SPATA6, SPATS2L, SPCS3, SPECC1, SPG11, SPI1, SPIDR, SPNS2, SPP1, SPRED1, SPTLC2, SREK1, SRFBP1, SRGAP1, SRGAP2, SRGAP2B, SRGAP3, SRGN, SRSF10, SRSF7, SS18, SSBP2, SSH1, SSH2, ST3GAL1, ST6GAL1, ST6GALNAC3, ST8SIA4, STAB1, STARD13, STAT3, STAT5B, STAU1, STIM1, STK10, STK17B, STK3, STK32B, STK38, STK38L, STK4, STOM, STRN3, STT3B, STX11, STX12, STX6, STXBP5L, SUCLG2, SUGP2, SULF2, SULT1B1, SUMF1, SUPT3H, SUSD1, SUSD6, SVIL, SWAP70, SYNCRIP, SYNDIG1, SYNE1, SYT1, SYT17, SYTL3, TAB2, TAF15, TAF1B, TAF1D, TAFA2, TAL1, TANC1, TANC2, TANK, TAOK1, TAOK3, TASOR2, TBC1D14, TBC1D16, TBC1D2, TBC1D22A, TBC1D2B, TBC1D30, TBC1D4, TBC1D5, TBC1D8, TBCA, TBL1X, TBL1XR1, TBXAS1, TCAIM, TCERG1, TCF12, TCF4, TCF7L2, TCHP, TENM2, TENT4B, TES, TET2, TFEC, TFRC, TG, TGFBI, TGFBR1, TGFBR2, TGOLN2, THADA, THBS1, THEMIS2, THRAP3, THRB, TIAL1, TIAM1, TIMP1, TIMP2, TLE4, TLN2, TLR1, TLR10, TLR2, TLR5, TM9SF4, TMA7, TMC8, TMCC1, TMCC3, TMED8, TMEM117, TMEM131L, TMEM132D, TMEM140, TMEM156, TMEM163, TMEM165, TMEM170B, TMEM176B, TMEM181, TMEM39A, TMEM51, TMEM71, TMIGD3, TMPO, TMSB10, TMSB4X, TMTC2, TMX3, TNFAIP8, TNFRSF10D, TNFRSF1A, TNFRSF1B, TNFSF13B, TNIP1, TNKS2, TNPO1, TNPO3, TNRC6B, TNS3, TOM1, TOMM7, TOP1, TPCN1, TPK1, TPM3, TPP2, TPT1, TRA2B, TRABD, TRAPPC10, TRAPPC9, TRERF1, TRIM14, TRIM22, TRIM25, TRIM44, TRIM5, TRIP12, TRPM2, TRPS1, TSC22D2, TSC22D3, TSPAN14, TTC17, TTC19, TTC28, TTC3, TTLL5, TTN, TTYH3, TUBA1B, TUBGCP2, TUT7, TXNIP, TYMP, TYROBP, UBA2, UBA52, UBA6, UBAC2, UBAP1, UBASH3B, UBC, UBE2D2, UBE2D3, UBE2E2, UBE2G2, UBE2J1, UBE2R2, UBE3C, UBR2, UBR3, UBR4, UBR5, UBXN2B, UGCG, UGGT2, UIMC1, UNC5C, UNC79, UPF2, UQCR10, UQCRB, URI1, USP10, USP15, USP3, USP32, USP34, USP36, USP47, USP53, USP9X, UTRN, VAPA, VAV1, VAV3, VCAN, VCL, VEGFA, VGLL4, VIM, VMP1, VOPP1, VPS13B, VPS53, VPS54, VPS9D1, VRK2, VSIG4, VSIR, VTI1A, WAC, WARS1, WDFY3, WDFY4, WDR26, WDR33, WDR43, WDR45B, WDR7, WIPF1, WLS, WNK1, WNT5A, WSB1, WWC2, WWOX, WWP1, XAF1, XBP1, XKR6, XPO6, XRCC5, XRN1, XRN2, XYLT1, YBX1, YBX3, YEATS2, YTHDF3, YWHAG, ZBTB1, ZBTB16, ZBTB20, ZBTB25, ZBTB46, ZC3HAV1, ZCCHC7, ZDHHC20, ZEB2, ZFAND3, ZFAND6, ZFC3H1, ZFP36, ZFP36L1, ZFP36L2, ZFYVE16, ZHX2, ZMAT3, ZMIZ1, ZMYM2, ZMYM4, ZNF100, ZNF106, ZNF117, ZNF124, ZNF277, ZNF280D, ZNF292, ZNF385D, ZNF407, ZNF438, ZNF516, ZNF654, ZNF710, ZNF804A, ZNF81, ZNF846, ZNG1A, ZNG1E, ZRANB2

Column: media-12.xlsx-SuppTable9b_MicroRHIvCtrl-Gene
Genes (504): A2M, ABCC4, ABL1, ABL2, ACACA, ACER3, ACSL1, ADAM9, ADAP2, ADGRE2, ADGRG1, AGFG1, AGTPBP1, AIG1, AKT3, ALOX5, ALPK1, ANK2, ANKRD11, ANKRD17, ANKRD22, ANKRD44, ANKS1A, AOAH, APBB1IP, APPL2, ARHGAP21, ARHGAP22, ARHGAP24, ARHGAP26, ARL17B, ARPC2, ASAP1, ASCC3, ASPH, ASXL2, ATAD2B, ATF6, ATM, ATP11A, ATP11C, ATP1B1, ATP2C1, ATP8B4, ATR, AUTS2, B4GALT5, BABAM2, BACH1, BAZ1A, BCAS3, BCAT1, BCL2L1, BCL6, BIN2, BIRC6, BLNK, BTAF1, C12orf75, C1QB, C1QC, C1orf162, CAB39, CACNA1D, CACNB4, CAMK2D, CAMKMT, CAPZA1, CAPZB, CARD11, CCSER2, CD163, CD163L1, CD93, CDKAL1, CEBPB, CELF1, CEMIP2, CEP170, CERS6, CHCHD7, CHD7, CHN1, CHST11, CHST15, CHSY1, CKB, CLTC, CLU, CMIP, CMSS1, CMTM7, COG5, COLGALT1, COMMD10, COP1, COTL1, CPEB4, CPED1, CPVL, CREB5, CSF1R, CSF2RA, CSGALNACT1, CSNK1A1, CTBP2, CTSB, CTSC, CUL1, CUX1, CX3CR1, CYFIP1, CYRIB, CYSLTR1, DARS1, DCAF6, DDX10, DDX21, DENND1A, DENND3, DEPTOR, DIP2A, DIP2B, DIS3L2, DNAJC13, DNAJC3, DNAJC5, DNM2, DOCK2, DOCK4, DOCK8, DPYSL2, DSCAM, DSE, DTNA, DTNBP1, E2F3, EHMT1, EIF3H, EIF4G3, EML1, EML4, EPB41L3, ERC2, ETV6, EXT1, FAF1, FAM149A, FAM168A, FAM177B, FAM20A, FAR1, FBXL5, FBXO42, FCGR3A, FGD2, FKBP15, FKBP5, FMN1, FMNL2, FMNL3, FNDC3B, FOXN3, FRMD4A, FTH1, FTL, FYB1, GAB1, GAREM1, GARNL3, GCA, GDI2, GLCCI1, GLDN, GMDS, GNAQ, GNB1, GNG7, GOLGA4, GPHN, GRAMD1A, GRAMD1B, GRB2, GRID2, HAMP, HCK, HCLS1, HDAC4, HDAC9, HIF1A, HIVEP2, HIVEP3, HNRNPDL, HRH2, HS3ST4, HSP90AA1, HSP90B1, HSPA1A, HSPA5, HTRA1, IARS1, IFI16, IFNGR1, IFNGR2, IGF1, IGF2R, IKZF1, IKZF2, IL17RA, IL1RAP, IL4R, IL6ST, INPP4A, INPP5D, INTS6, IPCEF1, ITGAV, ITGAX, ITGB5, ITM2B, ITPR2, JAK3, JAZF1, KCNIP4, KCNK13, KCNMA1, KCNQ3, KDM2A, KDM4B, KDM4C, KHDRBS3, KIAA0232, KIF26B, KLHL2, KLHL24, LAIR1, LAP3, LARGE1, LARP4B, LARS1, LCP2, LILRB1, LIMK2, LMO2, LPAR1, LPP, LRRFIP1, LRRK1, LY96, LYN, MACROH2A1, MAF, MAP3K20, MAP3K8, MAP4K4, MAPK14, MARCHF1, MED12L, MED13L, MEF2A, MEF2C, MFF, MGLL, MIS18BP1, MPZL1, MRTFA, MSR1, NAALADL2, NAIP, NAV2, NAV3, NBDY, NCK2, NCOR2, NEK6, NEMF, NFATC2, NFIC, NFKB1, NIBAN1, NLRC5, NLRP1, NRDC, NRIP1, NSMAF, NUMB, OLA1, OLR1, P2RY12, P2RY13, P3H2, P4HA1, PACSIN2, PAG1, PARP9, PCNX1, PDE3B, PDGFC, PELI2, PFKFB3, PGK1, PGM5, PGS1, PHC2, PHF21A, PICALM, PIK3AP1, PIM1, PIP4K2A, PIP5K1B, PLAT, PLSCR1, PMEPA1, PMM2, PPARD, PREX1, PRKCA, PRKCB, PRKD3, PRKN, PRP4K, PRRC2C, PSTPIP2, PTEN, PTK2, PTK2B, PTMA, PTPN1, PTPN2, PTPRC, PTPRD, PTPRE, PTPRJ, PUM3, PXN, PYGL, QTMAN, R3HCC1L, RAB10, RAB7A, RANBP9, RAP1A, RAPGEF2, RASA2, RASAL2, RASGEF1C, RASSF2, RB1, RBFOX1, RBM47, RBMS1, RBPJ, RCC1, RERE, RGL1, RGS10, RHBDF2, RIN2, RIN3, RNF111, RNF149, RNGTT, ROCK1, RPL13, RPL28, RPL31, RPL35, RPL6, RPLP1, RPS19, RPS2, RPS20, RPS24, RPS6, RPS6KA2, RPS6KA5, RPTOR, RUNX1, S100A8, SAMSN1, SBF2, SCFD2, SCIN, SDK1, SEC14L1, SEC24D, SERPINB6, SETD5, SFMBT2, SGK3, SH3BGRL, SH3GLB1, SH3PXD2B, SH3RF3, SH3TC1, SHOC1, SHTN1, SIGLEC9, SIPA1L1, SIPA1L2, SIRPB2, SKAP2, SLA, SLC11A1, SLC11A2, SLC1A3, SLC25A37, SLC2A3, SLC2A5, SLC39A10, SLC39A11, SLC4A7, SLCO2B1, SMAP2, SMYD3, SND1, SNX29, SOCS6, SORL1, SP100, SPARCL1, SPATA13, SPATA6, SPECC1, SPIDR, SPP1, SPRED1, SPTLC2, SRFBP1, SRGAP1, SRGAP2B, SSBP2, SSH2, ST6GALNAC3, STAB1, STAT3, STK3, SUCLG2, SUSD6, SYNDIG1, SYT1, TAF1D, TANC1, TAOK3, TBC1D12, TBC1D14, TBC1D16, TBC1D2B, TBC1D4, TBC1D8, TBC1D9, TBL1XR1, TCF12, TCF4, TGFBR1, TIAM1, TLE4, TLN2, TLR2, TMED8, TMEM131, TMEM163, TMEM165, TNFRSF10D, TNFRSF1B, TNRC6B, TPM3, TRPM2, TRPS1, TSPAN14, TTC28, TUBA1B, TYMP, UBE2D3, UBE2G2, UBR3, UBR5, UGGT2, UNC5C, USP15, USP32, USP53, UVRAG, VOPP1, VSIG4, VTI1A, WDFY3, WDR43, WDR7, WSB1, XKR6, XRN2, YBX1, ZBTB16, ZBTB20, ZCCHC7, ZFAND3, ZFC3H1, ZFHX3, ZFP36L2, ZMYM4, ZNF292, ZNF407, ZNF846

Column: media-12.xlsx-SuppTable9cMicroCTEvCtrl-Gene
Genes (487): A2M, ABCA1, ABL2, ABR, ACER3, ACSL1, ACTB, ADAM10, ADAM28, ADGRB3, ADGRE2, AFF3, AGO4, AGTPBP1, AIDA, AKAP10, ALCAM, ALOX5, ALPK1, ANKRD44, ANKS1A, ANKUB1, AOAH, APBB1IP, APMAP, ARHGAP17, ARHGAP26, ARHGAP6, ARHGEF7, ARID3A, ARID4B, ARMH3, ASCC3, ATF6, ATP11A, ATP13A3, ATP2B4, ATP8B4, ATP9B, ATXN1, AUTS2, BABAM2, BACH1, BASP1, BCL2A1, BCL6, BIN1, BIN2, BIRC6, BMAL1, BMP2K, BNC2, BNIP3L, BRWD3, BTAF1, BTG2, C12orf75, CALM1, CARD11, CARMIL1, CASP4, CC2D2B, CCDC146, CCNL1, CCSER2, CD163, CD55, CD86, CDKN1A, CEBPB, CEBPD, CELF2, CEMIP2, CEP85L, CHI3L1, CHST15, CHSY1, CIITA, CLASRP, CLEC16A, CMIP, CPEB4, CPED1, CPVL, CREM, CSGALNACT1, CSNK1A1, CTSB, CTSC, CTTNBP2, CUL1, CUX1, CX3CR1, CYRIA, CYTH1, DAAM1, DARS1, DCAF6, DDIT4, DENND3, DENND4A, DENND5A, DIAPH2, DIP2B, DNAJC5, DNM2, DOCK10, DOCK11, DOCK3, DOCK4, DSCAM, DSE, DTNB, DUSP1, EEFSEC, EIF4G3, ELF2, EPB41L3, ERC2, ERICH1, ETS2, ETV5, ETV6, F13A1, FAM110B, FAM13A, FAM168A, FAM20A, FBXL5, FCGR2A, FCGR3A, FCHSD2, FGD4, FIG4, FKBP5, FLOT1, FLVCR2, FMNL2, FOS, FOSL2, FOXN3, FOXP2, FTH1, FYB1, GAB3, GBE1, GCA, GCNT2, GK, GLCE, GLUL, GNA13, GNAS, GOLGA4, GOLGA8A, GOLPH3, GPCPD1, GPR155, GPR34, GPRIN3, GRB2, GRIK1, GRK3, HAMP, HAVCR2, HCK, HCLS1, HDAC4, HDAC9, HEATR3, HEATR5B, HIF1A, HIPK2, HIVEP2, HIVEP3, HLA-DPB1, HNRNPDL, HNRNPH1, HNRNPU, HOOK3, HRH2, HSP90AA1, HSP90AB1, HSPA1A, HTRA1, IFI16, IFNAR1, IFNGR1, IFNGR2, IGF2R, IKZF2, IL10RA, IL18, IL1B, IL1RAP, IL21R, IL4R, IL6ST, INPP4A, INTS10, IPCEF1, IRF8, IRS2, ITGAV, ITGAX, ITM2B, ITPR2, JAK3, JUNB, KANK1, KAT6A, KCNMA1, KCNQ3, KDM2A, KDM4B, KDM4C, KHDRBS3, KLHL2, KLHL5, LAP3, LARGE1, LDHA, LHFPL2, LILRB1, LIMK2, LITAF, LPAR1, LRP1, LRRFIP1, LRRK1, LYN, LYVE1, MAF, MAFB, MAN2A1, MAP3K3, MAP3K5, MAP3K8, MAP4K4, MARCHF1, MAX, MB21D2, MBP, MED12L, MGAT1, MGLL, MIS18BP1, MKLN1, MLXIP, MPZL1, MRC1, MS4A6A, MSR1, MT-CO2, MX1, MX2, MXD1, MYO1F, MYO9B, NAALADL2, NABP1, NAIP, NAMPT, NAV2, NFIC, NIBAN1, NKTR, NLRC5, NRDC, NRIP1, NSMAF, NT5C2, NUFIP2, NUMB, OGFRL1, OLFML2B, OPRM1, OTULINL, OXR1, P2RX7, P2RY12, P2RY13, P3H2, P4HA1, PACSIN2, PADI2, PARP9, PARVG, PCNX1, PCNX2, PDE4B, PDK1, PDK3, PDXK, PELI1, PFKFB3, PGK1, PHC2, PHF21A, PICALM, PID1, PIK3AP1, PIP5K1B, PITPNA, PLAT, PLSCR1, PLTP, PMEPA1, PNISR, POU2F2, PPA1, PPARD, PPP1CB, PPP1R3B, PRAM1, PREX1, PRKAG2, PRKCA, PRKD3, PRRC2C, PSTPIP2, PTPN1, PTPN2, PTPRC, PTPRE, PTPRJ, PTPRM, PYGL, RAB1A, RAB20, RAB31, RALGPS2, RAP1B, RAPGEF1, RASSF2, RASSF4, RB1, RBM47, RBM6, RBMS1, RBPJ, REL, RESF1, RGS1, RGS16, RHBDF2, RIN3, RLF, RNF144B, RNF145, RNF149, RNF150, RNF175, RNF24, RNMT, RPL31, RPS6KA2, RPS6KA3, RUNX1, RUNX2, SAMSN1, SAT1, SBF2, SCIN, SDCBP, SEC14L1, SETBP1, SFMBT2, SH3BGRL, SH3PXD2B, SH3RF3, SHOC1, SHTN1, SIGLEC9, SIPA1L1, SIPA1L2, SLA, SLC11A1, SLC1A3, SLC25A37, SLC2A3, SLC2A5, SLC39A10, SLC7A5, SMIM35, SMYD3, SNX29, SOCS3, SOCS6, SP100, SPARCL1, SPATA6, SPECC1, SPIDR, SPP1, SPRED1, SRGAP1, SRGAP2, SRGAP3, SRGN, SRRM2, SSH1, SSH2, ST3GAL1, ST6GAL1, ST6GALNAC3, ST8SIA4, STAT3, STAT5B, STK3, STK38, STX12, STX6, SUMF1, SYNDIG1, SYT1, TAF1D, TANC1, TANK, TAOK1, TBC1D14, TBC1D22A, TBC1D2B, TBC1D4, TBC1D5, TBC1D8, TBL1XR1, TBXAS1, TCF12, TCF25, TCF4, TFRC, THEMIS2, TIAM1, TLN2, TLR1, TLR2, TLR5, TMC8, TMED8, TMEM163, TMEM165, TMEM176B, TMEM51, TNFAIP8, TNFRSF1B, TNFSF13B, TPTEP2-CSNK1E, TRERF1, TRPM2, TRPS1, TSPAN14, TTC28, TYMP, UBE2D2, UBE2D3, UBR5, UBXN2B, UGCG, USP15, USP32, USP34, USP53, USP9Y, VAPA, VMP1, VOPP1, VPS9D1, WDFY2, WDFY3, WLS, WNK1, WSB1, XRN1, XRN2, YBX3, YEATS2, ZBTB20, ZEB2, ZFAND3, ZFP36, ZFP36L2, ZMYM2, ZNF292, ZNF385D, ZNF710, ZNRF2

Column: media-12.xlsx-SuppTable9dMicroCTEvRHI-Gene
Genes (340): ABCA1, ABCC4, ABCG1, ABR, ACER3, ACSL1, ACTB, ACTR3, ADAM28, ADGRB3, ADGRG1, AFF3, AGFG1, AGO4, AIDA, AKT3, AMPD3, ANKRD17, ANKRD44, ANKUB1, AOAH, APMAP, APPL2, ARHGAP22, ARHGAP24, ARHGAP26, ARHGAP6, ARHGEF7, ARID3A, ARMH4, ASAH1, ATF6, ATM, ATP11C, ATP2A2, ATXN10, BACH1, BCL2L1, BIN1, BNC2, BNIP3L, BROX, BTG1, BTG2, C1QB, C1QC, C3, CACNA1D, CAMK2D, CANX, CASS4, CC2D2B, CCDC146, CCND3, CD163, CD163L1, CD74, CD86, CDKAL1, CDKN1A, CEBPD, CEMIP2, CFLAR, CHCHD3, CHD7, CHI3L1, CHST11, CHSY1, CIITA, CLEC2D, COMMD10, COTL1, CREB5, CREBL2, CREBRF, CREM, CSF2RA, CSF3R, CSGALNACT1, CTTNBP2, CYFIP1, CYRIA, DDX10, DENND5A, DIAPH2, DLEU7, DNAJC3, DOCK4, DPYSL2, DSCAM, DTNA, DTNB, DUSP1, E2F3, EIF3H, ELF2, EML4, ERC2, ETS2, EXT1, F13A1, FAM110B, FAM13A, FAM177B, FAR2, FARS2, FGD2, FMN1, FMNL2, FNDC3B, FOS, FOXP2, FRMD4A, FSCN1, FTH1, FTL, GAB1, GAREM1, GBF1, GCC2, GK, GLUL, GMDS, GNAQ, GNB4, GNG7, GOLGA4, GPCPD1, GPHN, GPR155, GPRIN3, GRB2, GRID2, GRK3, GSK3B, HAMP, HAVCR2, HDAC4, HDAC9, HEATR5B, HIF1A, HLA-DMB, HLA-DPB1, HLA-DQB1, HLA-DRA, HS3ST4, HSP90B1, HSPA1A, HSPA1B, HSPA5, IFI44L, IKZF1, IL10RA, IL17RA, IL18, IL21R, INPP5D, IPCEF1, IRF8, IRS2, ITGAM, ITM2B, JAZF1, JMJD1C, JUNB, KANK1, KCNIP4, KCNMA1, KCNQ3, KLHL24, LCP1, LCP2, LHFPL2, LITAF, LMO2, LPAR1, LPP, MAN2A1, MAP3K20, MAP3K3, MAP3K5, MARCHF1, MAX, MBD5, MBP, MED12L, MEF2A, MGAT1, MGAT5, MIS18BP1, MNAT1, MRTFA, MS4A6A, MSR1, MT-CO2, MX1, MX2, MYO1F, MYO9B, NAMPT, NAV3, NCK2, NEK6, NHSL1, NIBAN1, NPL, NR3C1, OLA1, OLR1, OPRM1, OSBPL1A, OXR1, P2RX7, PADI2, PAG1, PCNX2, PDCD4, PDE3B, PDE4B, PECAM1, PELI1, PELI2, PFKFB3, PID1, PILRA, PIP4K2A, PITPNA, PKN2, PLSCR1, PMM2, PMS1, PNRC1, PPA1, PRKAG2, PRKCB, PRKN, PTK2, PTK2B, PTPRC, PTPRD, PTPRE, PTPRJ, PUM3, RAB7A, RAPGEF1, RAPGEF2, RASGEF1C, RASSF4, RB1CC1, RBFOX1, RBMS1, RBPJ, REL, RESF1, RGL1, RGS1, RICTOR, RNF144B, RNF149, RNF150, RNF175, RNGTT, RPLP1, RPS6KA2, RPS6KA3, RPTOR, RUBCNL, SAT1, SCFD2, SDCBP, SDK1, SEC14L1, SERPINB9, SETBP1, SHTN1, SIPA1L1, SKAP2, SLC1A3, SLC2A3, SLC9A9, SMIM35, SND1, SORL1, SPATA6, SPP1, SPRED1, SPTLC2, SRGAP2, SRGAP3, SRGN, SRRM2, SSBP2, SSH1, ST3GAL1, ST8SIA4, STAB1, SUMF1, SUPT3H, SWAP70, SYNDIG1, TBC1D22A, TBC1D5, TBC1D8, TBXAS1, TCF12, TFRC, TGFBR1, THEMIS2, TLE4, TLR2, TLR5, TMEM131, TMEM163, TMEM51, TNFAIP8, TNFRSF1B, TNFSF13B, TNRC6B, TPTEP2-CSNK1E, TRERF1, TUBA1B, UBE2E2, UGCG, UGGT2, ULK4, UNC5C, UVRAG, VASH1, VMP1, VSIG4, VTI1A, WDFY3, WDR43, WNT2B, XKR6, ZBTB20, ZFAND3, ZFP36L2, ZNF710, ZNF846

Column: media-12.xlsx-SuppTable9e_MicroRHICTEvCtrl-Gene
Genes (408): A2M, ABCC4, ABL2, ACER3, ACSL1, ADAM28, ADAM9, ADGRE2, ADGRG1, AGFG1, AGO4, AGTPBP1, AKAP10, AKT3, ALCAM, ALOX5, ALPK1, ANK2, ANKRD11, ANKRD44, ANKS1A, APBB1IP, ARHGAP17, ARHGAP26, ARMH3, ASAP1, ASCC3, ATF6, ATP11A, ATP1B1, ATP2B4, ATP2C1, ATP8B4, ATXN1, AUTS2, BABAM2, BACH1, BASP1, BAZ1A, BCAS3, BCL6, BIN2, BIRC6, BLNK, BMAL1, BMP2K, BNC2, BTAF1, C12orf75, CALM1, CAMK2D, CAPZB, CARD11, CARMIL1, CCSER2, CD163, CD163L1, CDKN1A, CEBPB, CEBPD, CELF1, CELF2, CEMIP2, CEP170, CHST11, CHST15, CHSY1, CIITA, CKB, CLU, CMIP, COLGALT1, COP1, CPEB4, CPED1, CPVL, CSF2RA, CSGALNACT1, CSNK1A1, CTBP2, CTSB, CTSC, CTTNBP2, CUL1, CUX1, CX3CR1, CYFIP1, CYRIB, CYSLTR1, CYTH1, DARS1, DCAF6, DDIT4, DDX10, DDX21, DENND3, DIP2A, DIP2B, DNAJC5, DNM2, DOCK10, DOCK4, DSCAM, DSE, DTNB, DTNBP1, EEFSEC, EIF4G3, ELF2, EPB41L3, ERC2, ERICH1, ETS2, ETV6, F13A1, FAM110B, FAM13A, FAM149A, FAM168A, FAM20A, FBXL5, FCGR2A, FCGR3A, FKBP5, FLOT1, FMN1, FMNL2, FMNL3, FOS, FOXN3, FRMD4A, FTH1, FTL, FYB1, GCA, GK, GLDN, GLUL, GNAQ, GNAS, GOLGA4, GOLPH3, GPR155, GPR34, GRAMD1A, GRAMD1B, GRB2, HAMP, HCK, HCLS1, HDAC4, HDAC9, HIF1A, HIPK2, HIVEP2, HIVEP3, HNRNPDL, HRH2, HS3ST4, HSP90AA1, HTRA1, IFI16, IFNAR1, IFNGR1, IFNGR2, IGF2R, IKZF2, IL10RA, IL17RA, IL18, IL1RAP, IL4R, IL6ST, INPP4A, ITGAV, ITGAX, ITM2B, ITPR2, JAK3, JAZF1, KANK1, KCNMA1, KCNQ3, KDM2A, KDM4B, KDM4C, KHDRBS3, KLHL2, LAP3, LARGE1, LILRB1, LIMK2, LPAR1, LPP, LRRFIP1, LRRK1, LY96, LYN, MAF, MAN2A1, MAP3K5, MAP3K8, MAP4K4, MARCHF1, MAX, MBP, MED12L, MED13L, MEF2C, MFF, MGLL, MPZL1, MRC1, MRTFA, MS4A6A, MSR1, MYO1F, NAALADL2, NAIP, NAMPT, NAV2, NAV3, NCK2, NEK6, NFIC, NIBAN1, NLRC5, NLRP1, NRDC, NRIP1, NSMAF, NUFIP2, NUMB, OGFRL1, OLR1, P2RY12, P2RY13, P3H2, P4HA1, PACSIN2, PADI2, PARP9, PCNX1, PDE4B, PFKFB3, PGK1, PHC2, PHF21A, PICALM, PID1, PIK3AP1, PIM1, PIP5K1B, PLAT, PLSCR1, PLTP, PMEPA1, PPA1, PPARD, PRAM1, PREX1, PRKCA, PRKD3, PRP4K, PRRC2C, PSTPIP2, PTMA, PTPN1, PTPN2, PTPRC, PTPRE, PTPRM, PXN, PYGL, QTMAN, R3HCC1L, RAB1A, RALGPS2, RAP1B, RASA2, RASAL2, RASGEF1C, RASSF2, RASSF4, RB1, RBM47, RBMS1, RBPJ, REL, RHBDF2, RIN3, RLF, RNF144B, RNF149, RNF150, RNF175, RPL31, RPS19, RPS24, RPS6KA2, RPS6KA3, RUNX1, RUNX2, SAMSN1, SAT1, SBF2, SCFD2, SCIN, SDK1, SEC14L1, SETBP1, SFMBT2, SH3BGRL, SH3PXD2B, SH3RF3, SH3TC1, SHOC1, SHTN1, SIGLEC9, SIPA1L1, SIPA1L2, SLA, SLC11A1, SLC11A2, SLC25A37, SLC2A3, SLC2A5, SLC39A10, SLC4A7, SLC7A5, SMAP2, SMYD3, SND1, SNX29, SOCS6, SORL1, SP100, SPARCL1, SPATA13, SPATA6, SPECC1, SPIDR, SPP1, SRGAP1, SRGAP2, SRGAP3, SRGN, SSH1, SSH2, ST6GAL1, ST6GALNAC3, STAB1, STAT3, STK3, STX12, SUSD6, SYNDIG1, SYT1, TAF1D, TANC1, TAOK3, TBC1D14, TBC1D22A, TBC1D2B, TBC1D4, TBC1D8, TBL1XR1, TCF4, TFRC, TIAM1, TLN2, TLR1, TLR2, TMED8, TMEM163, TMEM165, TMEM176B, TNFAIP8, TNFRSF10D, TNFRSF1B, TRERF1, TRPM2, TRPS1, TSPAN14, TTC28, TYMP, UBE2D3, UBR5, UBXN2B, UGCG, USP15, USP32, USP34, USP53, VMP1, VOPP1, WDFY3, WLS, WSB1, XRN2, YBX3, ZBTB20, ZFAND3, ZFP36, ZFP36L2, ZMYM4, ZNF292, ZNRF2

Column: media-12.xlsx-SuppTable9f_RHIM2_3_pseudotime-Genes
Genes (6): FAM13A, HIF1A, KANK1, SIPA1L1, SLC2A3, SRGN
